Paper: PMC5371258
Gene lists read by software from the paper's tables and supplementary files (Rummagene). Names were converted to human gene symbols, whatever the organism studied; row order is not kept.

Column: 12711_2017_311_MOESM1_ESM.xlsx-Sheet1-Unnamed_6
Caption: which accounted for the sib intraclass correlation and was implemented by a GLS analysis [**1**]  Additional file 1: Table S1. Significant SNP effects with Bonferroni significance (p < 10−5.91) by three methods of GWAS analysis
Genes (18): GOPC LRRC74A SHPK CAMKK1 ITGBL1 PTPN21 EML5 NPC2 FGF14 ATE1 FCF1 CDR2L FAM161B LIN52 ASPA BIVM AREL1 KIAA1217
